Paper: PMC12239517
Gene lists read by software from the paper's tables and supplementary files (Rummagene). Names were converted to human gene symbols, whatever the organism studied; row order is not kept.

Column: ACR2-7-e11761-s004.xlsx-avg_vCPM_by_cluster-Gene
Genes (209): COL6A2 CLDND1 SCAMP1 GOLGA8A NAA30 ZMAT1 DNTTIP2 MRPL3 GPR65 MS4A1 MYNN ACADSB ARAP2 ZKSCAN8 SAR1B ZRANB2 SNAPC3 FKBP3 RORA ZNF84 RALGAPA1 RPL7 CD52 CD3D RABGGTB DENND11 THAP12 MRPL35 SUB1 TXLNG GIMAP7 CDK6 TMCO1 RPS3A SGPP1 DNAJB14 CCDC82 AIMP1 CCDC91 TIMCC ZNF326 MSTO1 P2RY10 LSM8 UFM1 ZNF14 EIF1AX GK5 IFT20 COX11 EID1 PSMA2 ZMYND11 PSMC6 PCNX2 SYNJ2BP ZNF33B MRPS31 KTN1 MRPL17 HACD3 NPIPA9 UBE2Q2 ANP32E TAF1D TNFRSF25 LYSMD4 VAMP4 MRPL42 EVI2A MCTS1 ARHGEF40 PCED1A ZNF141 RAD17 TMEM106B FAM13A ATP5F1C ADAM28 TTC14 DCAF16 MATR3 ZNF26 TMEM181 SEPSECS MDH1 PHTF2 DDX50 PSMA6 CD2 MPHOSPH10 ADK RPL27 NSMCE4A ASF1A CAPRIN2 THOC1 GPHRB ODF2L PYHIN1 TARBP1 CRBN NSA2 GPATCH11 EEF1A1 PASK EIF3E ZC3H15 MITD1 SLC25A46 ANXA2R GPALPP1 METAP2 GTPBP3 LMF1 CRISPLD2 PTPN4 GOLGA8B RPL23 PATL2 CD226 ZBTB33 TMEM50B ATP5MJ DCAF13 NCALD PADI2 RPS15A MRPS21 NDUFB2 NUCB2 BIRC3 LUC7L3 COPS4 GLO1 NVL FRS2 ZBTB25 UMPS KRABD5 WDR75 CEP57 CCT2 CNPY4 CEP78 KRABD4 PLPP6 BICDL1 FCRL3 NMRK1 PSMA4 SLFN13 MDFIC SRP9 PRPF39 RALGPS1 USP16 RPAIN PSMA3 CCDC25 ATG5 HIGD1A ODR4 LINS1 RPF1 PGLYRP1 TRAF5 RPL17 POLK ZNF548 PARP15 REXO2 KLRK1 ANKRD49 TSPOAP1 RPL6 GNL3 DGKE ERH SSB RPL5 CEP95 ADH5 ZNF529 RPS24 CASP3 ZNF514 NAA40 ZNF331 ITM2A TWF1 SMC6 ZNF736 CLEC2D COMMD3 ELMOD2 HMGB1 FAM3C PPIG LARP7 HINT1 DTX3 NAPB PLCH2 RPL9 RPS27 STYX COX20 HEMK1
